Paper: PMC6834460
Gene lists read by software from the paper's tables and supplementary files (Rummagene). Names were converted to human gene symbols, whatever the organism studied; row order is not kept.

Column: 2432-261X-3-0385.nxml--Target
Caption: (TaKaRa Bio Inc., Japan) for the genes SOX9, COL2A1, Aggrecan, and COL1A1 were added (**Table 1**)  Primer SequenceSOX9COL2A1ACANCOL1A1GAPDH
Genes (5): ACAN, COL1A1, COL2A1, SOX9, GAPDH
